Source: Rummagene, which extracts columns of genes from supplementary tables. Genes are given as human symbols even where the study used another organism, and not in the table's order.

Genes (36): AKT1, APC, AR, ATM, BARD1, BRAF, BRCA1, BRCA2, CDK12, CDKN1B, CHEK2, CTNNB1, ERCC3, ERF, FANCA, FOXA1, HSD3B1, KDM6A, KMT2A, KMT2C, KMT2D, MED12, MLH1, MSH2, MSH6, NCOR1, PALB2, PIK3CA, PIK3CB, PMS2, PTEN, RB1, RNF43, SPOP, TP53, ZFHX3
Column: 41467_2024_54847_MOESM4_ESM.xlsx-Supplementary_Data_3-Unnamed_2; 41467_2024_54847_MOESM6_ESM.xlsx-Fig5-Hugo_Symbol

Genes (69): ABL1, ABL2, AKT1, APC, AR, ATM, AURKA, BARD1, BRAF, BRCA1, BRCA2, BRD4, BRIP1, CCND1, CCNE1, CDK12, CDKN1B, CDKN2A, CHD1, CHEK1, CHEK2, CTNNB1, CYLD, ERCC3, ERF, ETS2, EZH2, FANCA, FOXA1, GNAS, HDAC2, HDAC8, HSD3B1, KDM6A, KMT2A, KMT2C, KMT2D, LRP1B, MED12, MET, MLH1, MSH2, MSH6, MYC, MYCN, NCOR1, NCOR2, NKX3-1, PALB2, PIK3CA, PIK3CB, PIK3R1, PMS2, POLD1, POLE, PPP2R2A, PTEN, RAD51B, RAD51C, RAD54L, RAF1, RB1, RNF43, RSPO2, SPOP, TP53, ZBTB16, ZFHX3, ZNRF3
Column: 41467_2024_54847_MOESM4_ESM.xlsx-Supplementary_Data_4-Unnamed_2; 41467_2024_54847_MOESM6_ESM.xlsx-FigS1C-name

Genes (20): APC, AR, ATM, BARD1, BRCA1, BRCA2, CDK12, ERF, FOXA1, KMT2A, KMT2C, KMT2D, MED12, MSH2, MSH6, PMS2, PTEN, RB1, RNF43, TP53
Column: 41467_2024_54847_MOESM6_ESM.xlsx-FigS5-Gene

Genes (29): AKT1, APC, AR, ATM, BARD1, BRAF, BRCA1, BRCA2, CDK12, CDKN1B, CTNNB1, ERF, FOXA1, KDM6A, KMT2C, KMT2D, MED12, MSH2, MSH6, NCOR1, PALB2, PIK3CA, PMS2, PTEN, RB1, RNF43, SPOP, TP53, ZFHX3
Column: 41467_2024_54847_MOESM6_ESM.xlsx-FigS6C-Hugo_Symbol_var_id

Paper: PMC11634963
